Paper: PMC10770950
Source: Rummagene, which extracts columns of genes from supplementary tables. Genes are given as human symbols even where the study used another organism, and not in the table's order.

Column: 13000_2023_1431_MOESM1_ESM.docx-0-Gene
Caption: Genes included in this panel were chosen based on publications listed in Supplementary Table **S1**  Supplementary Material 1
Genes (24): ABRAXAS1, ARID1A, ATM, ATR, ATRX, BAP1, BARD1, BLM, BRCA1, BRCA2, BRIP1, CDK12, ERCC3, FANCA, FANCD2, HDAC2, MLH3, PALB2, PPP2R2A, RAD51, RAD52, RAD54L, TP53, WRN

Column: 13000_2023_1431_MOESM1_ESM.docx-1-Gen
Caption: Genes included in this panel were chosen based on publications listed in Supplementary Table **S1**  Supplementary Material 1
Genes (26): ARID1A, ATM, ATR, ATRX, BAP1, BLM, BRCA1, BRCA2, BRIP1, CDK12, ERCC3, FANCA, FANCD2, FANCF, FANCG, FANCI, FANCL, MRE11, NBN, PALB2, RAD50, RAD51D, RAD54L, RNASEH2B, TP53, WRN
